Paper: PMC7740640
Source: Rummagene, which extracts columns of genes from supplementary tables. Genes are given as human symbols even where the study used another organism, and not in the table's order.

Column: v1.xml-Table_2-Cytochrome_P450_Species
Genes (11): CYP1A2, CYP2A6, CYP2B6, CYP2C18, CYP2C19, CYP2C8, CYP2C9, CYP2D6, CYP2E1, CYP3A4, CYP3A5

Column: v1.xml-Table_3-P450_species
Genes (7): CYP1A2, CYP2B6, CYP2C19, CYP2C8, CYP2C9, CYP3A4, CYP3A5
